Gene lists read by software from the paper's tables and supplementary files (Rummagene). Names were converted to human gene symbols, whatever the organism studied; row order is not kept.

Genes (7): RARS2, IGF2R, REPS2, ETV3, DGKD, GTF2I, FOXP2
Column: elife-81258-supp1.docx-1-5_partner_gene
Caption: sequencing and whole-genome sequencing analyzes (Figure 1A and B, Figure 1—figure supplement 1A–E, and **Supplementary file 1a and b**)  Details of the clinical information of the samples by RNA-seq, the fusion genes identified in this study, the gene set enrichment analyses conducted, the transgenic mouse prostates examined, and the primers used

Genes (8): LIMK1, SLC22A2, SNAP91, TXLNG, CRB1, INPP5D, CPED1, DDR1
Column: elife-81258-supp1.docx-1-3_partner_gene

Paper: PMC10513481
